Paper: PMC12168305
Gene lists read by software from the paper's tables and supplementary files (Rummagene). Names were converted to human gene symbols, whatever the organism studied; row order is not kept.

Column: 40001_2025_Article_2768.nxml-Table_2-Gene
Genes (6): SLC4A7, NT5E, FHIT, MAN1A1, MAN1C1, AKR1C3

Column: 40001_2025_2768_MOESM3_ESM.pdf-0-ABCA2
Genes (31): ABCC5, ABCA7, ABCC8, ABCB9, ABCC11, ABCC12, ABCB10, ABCB11, ABCB6, ABCB8, ABCD4, ABCD3, ABCB1, ABCA4, ABCC4, ABCC9, ABCB7, ABCA9, ABCC2, ABCA8, ABCC6, ABCC3, ABCB4, ABCA5, ABCA6, ABCC10, ABCB5, ABCD1, ABCD2, ABCC1, ABCA3

Column: 40001_2025_2768_MOESM3_ESM.pdf-4-UGT1A3
Genes (6): UGT1A9, UGT1A6, UGT1A8, UGT1A4, UGT1A7, UGT1A5

Column: 40001_2025_2768_MOESM3_ESM.pdf-5-ACBD3
Genes (16): ACSL6, ACOX3, ACSF3, ACSF2, ACOX2, ACSL3, ACSL1, ACBD4, ACSL4, ACBD5, ACBD6, ACSL5, ACBD7, SLC27A5, ACOXL, ACOX1

Column: 40001_2025_2768_MOESM3_ESM.pdf-6-PNPLA1
Genes (7): PNPLA3, PNPLA2, PNPLA7, PNPLA4, PNPLA6, PNPLA5, PNPLA8

Column: 40001_2025_2768_MOESM3_ESM.pdf-7-GSTA1
Genes (13): GSTO1, GSTM5, GSTA3, GSTK1, GSTM2, GSTCD, GSTA2, GSTM1, GSTM3, GSTA5, GSTO2, GSTM4, GSTA4

Column: 40001_2025_2768_MOESM3_ESM.pdf-8-MAN1A1
Genes (31): CHST11, CHST10, MAN2A2, NEU3, CHPF, MAN2B2, MANEAL, NEU2, MAN2C1, CHST2, MAN2A1, NEU4, CHST1, MAN1C1, CHST6, MAN1A2, CHPF2, CHST7, NEU1, CHST12, CHST13, CHST14, MAN1B1, MANBA, CHST4, MANEA, CHST3, MAN2B1, MANBAL, NAGLU, CHST5

Column: 40001_2025_2768_MOESM3_ESM.pdf-10-KCTD10
Genes (26): KCTD3, KCTD8, KCTD11, P2RX1, P2RX4, KCTD20, KCTD13, P2RX2, P2RX5, KCTD7, KCTD4, KCTD6, KCTD14, KCTD2, KCTD9, P2RX7, P2RX6, KCTD16, KCTD15, KCTD21, P2RX3, KCTD18, KCTD5, KCTD12, KCTD17, KCTD19

Column: 40001_2025_2768_MOESM3_ESM.pdf-12-MBOAT1
Genes (24): PLA2G2D, MOGAT1, PLA2G2F, PLA2G15, PCYT1B, PLA2G12A, PLA1A, PLPPR5, PLA2G2A, MOGAT3, PEMT, MBOAT7, PLA2G1B, PLA2G10, PLAAT3, MBOAT2, PLA2G2E, PLA2G2C, PISD, MBOAT4, PGS1, MOGAT2, PCYT2, PCYT1A

Column: 40001_2025_2768_MOESM3_ESM.pdf-14-NAT10
Genes (5): NAA40, NAA60, NAA30, NAT14, NAA50

Column: 40001_2025_2768_MOESM3_ESM.pdf-17-MFSD2
Genes (6): SLC60A1, MFSD8, SLC49A3, SLC33A2, SLC61A1, SLC67A2

Column: 40001_2025_2768_MOESM3_ESM.pdf-18-ATP6V0D1
Genes (8): ATP6V1B2, ATP6V0D2, ATP6V0E2, ATP6V1B1, ATP6V0E1, ATP6V1C2, ATP6V1A, ATP6V1C1

Column: 40001_2025_2768_MOESM3_ESM.pdf-20-PRDX1
Genes (5): PRDX5, PRDX6, PRDX3, PRDX2, PRDX4

Column: 40001_2025_2768_MOESM3_ESM.pdf-26-CYP11A1
Genes (8): CYP17A1, CYP19A1, CYP1A1, CYP11B2, CYP1B1, CYP11B1, CYP1A2, CYP21A2

Column: 40001_2025_2768_MOESM4_ESM.pdf-11-CD6
Genes (11): SCML1, ZNF439, POLRMT, NCR3, CNR2, HVCN1, SFT2D3, MARS2, MXD4, ZFP82, RHAG
